Paper: PMC5800670
Gene lists read by software from the paper's tables and supplementary files (Rummagene). Names were converted to human gene symbols, whatever the organism studied; row order is not kept.

Column: pone.0192253.s002.xlsx-Table_S2-Unnamed_6
Caption: transcriptional profiles, displayed in Fig 3. The details of all DEGs are shown in **S2 File**  List of DEGs in liver tissues within two different comparison groups.(XLSX)  Click here for additional data file
Genes (902): ATR, LARP4B, FAM221A, TRAIP, CHAF1B, SERPINA4, STOML3, SELENOM, MCM4, GATM, CCPG1, COG1, IGFBP2, MADCAM1, FBXO39, GMPR, MASTL, INPP5J, SAMD12, ACOT13, MEST, TRPC5, DOC2B, ETFBKMT, FGA, PDHA1, ELAPOR2, ABCG5, RAB20, NPNT, AFF1, SNX18, SKA3, CDCA2, PDP2, CRHR1, GSTA3, COQ5, PAOX, RUNDC3A, ETNK2, POP5, SDK2, CDT1, HSPD1, P2RX2, CCNL2, F9, SGPP2, RILPL2, MAMDC4, FFAR4, FST, CNDP2, GREB1, PTPRK, EXO1, SRP54, ERI2, FSCN1, YPEL5, PROZ, STBD1, HERPUD1, FITM2, NAMPT, E2F8, BTBD6, SPTY2D1, PLA1A, BRF1, LIPC, BPGM, PLPP3, PEBP1, DYNLL1, PLCG1, STEAP3, GGACT, ELMO1, ESCO1, DPEP1, MAEL, PTK2B, CHAF1A, ANLN, SLC6A12, CETN1, GCNT4, GNA13, C9orf72, PACSIN1, CKAP2, PLBD1, MUTYH, CEP78, METTL24, LTC4S, XYLB, AOC1, SHMT1, ENPP1, LPIN2, DNAJC9, LGALS13, KIF20A, RAD51, FIGNL1, PAPLN, PGM1, ZER1, UCK2, MCFD2, TAPT1, ELOVL2, TBX18, ALG8, C8orf34, GPLD1, HSPA4, RRM1, ZYG11B, ARL3, PDCD11, GRK5, NUAK1, PYGL, FTSJ3, DNA2, PHKA2, IRF8, WBP1L, KIF24, ANKLE1, TENT5A, HPF1, FKBP4, PAH, GRIN3B, PTPRR, BUB1B, RTN4IP1, GPX3, CDCA3, ADA, COL3A1, CEPT1, SMIM14, ARNT2, PYCR3, GPR39, NID1, CEP170B, IER5, ZBTB16, BAIAP2L1, SMC2, PPP2R2C, CD99L2, PLK1, PATL2, NCAPG, UBE4B, C1QBP, SFXN2, PPARGC1A, FANCD2, RIOK3, ASMTL, SGPL1, DCTD, HABP2, UNC79, GFRA3, SLF1, NMT2, CLN5, HAUS8, PLCB1, SUFU, DPP7, TALDO1, ESPL1, TASOR, FANCC, CYB5R2, PROS1, CENPW, CCNF, ALDOB, ACOX2, PLEKHB2, KRT80, SFR1, DUSP10, SH3BGRL3, SLC39A8, BBS4, PLK4, TRAK2, MKI67, BHLHE40, MND1, VAV2, CEP135, CNKSR3, MAP7D2, PCDH18, DNAJB2, MAP1LC3B, MYCBPAP, MACROH2A2, SLC43A2, TRAM2, KIF15, ATAD5, BIRC5, TEF, CDC7, HBE1, DIAPH3, PACRG, RTN4RL2, POLA1, KIF11, AKR1D1, RPA2, PCCA, IGFBP7, SLC16A1, TRIB1, LCT, UBE2J1, SLC44A3, IL15, PFKFB1, MIS12, GCNA, ACO2, SCLY, STIM1, RGS4, ST3GAL1, ABHD6, UQCR11, XBP1, GMNN, COIL, INTU, SLC6A13, MYC, EDNRB, TIPARP, FOS, SERHL2, SDAD1, RELL1, ACBD5, FOXK1, B4GALNT4, APOO, CPAP, IVD, SELENOS, DIP2B, KIF20B, TCP11L2, MYEF2, GAS2, PER2, CALN1, SLC41A1, BCS1L, TRAF1, LDHB, HELLS, GJA1, MFN1, SETD4, CDHR2, RLF, MLLT6, MCM3, IFNGR2, SQSTM1, CYP2D6, IFT74, PDXK, GART, DMD, NFE2L1, KLHL25, CENPP, SLC37A2, SACK1D, C5, LOXL1, SMPD1, RASSF7, TNNC1, UBE2H, COL10A1, BCLAF3, ARRDC4, PDK3, ACOX1, GKAP1, ITGB3BP, CYP4V2, PHTF1, PLS3, KANK4, ZRANB3, NUSAP1, MRPS22, SLC4A1, SEMA4B, DUSP16, DLST, GNS, UROD, MGST1, MXRA5, GRSF1, ASPM, ZGRF1, PIGL, TOM1L2, ARHGEF4, GEN1, LDB3, PLPP4, FRRS1, SERPING1, CCN2, AOPEP, AP2B1, TUBB1, DNAJC12, KIF18A, PLEKHG1, CHD1L, CKAP5, KIF23, PPDPF, KLF11, TEX9, RBL1, CARD10, GPAM, OLFM1, UTP25, EPHX1, MYL4, DDX5, ZFYVE1, MRPL53, STEAP4, UTP11, DAP, ADSL, STMN1, TENM4, SKI, ZHX1, IDH3A, NUF2, CACNB2, BCL2L1, MCM2, SPTBN1, SLC39A11, UVRAG, SCGN, IDUA, AGMO, TCIM, CRIM1, SGO1, MST1, BZW2, RRM2, ACMSD, ADAMTS2, SAT1, STIL, PTGER3, VRTN, STT3A, DDX24, STON1, GADD45B, LIN28B, CDCA7, CENPQ, RETREG1, PHOSPHO1, BORCS6, RGN, RND3, GGT5, F2, PCSK9, CCNL1, SSH1, FURIN, INCENP, KLF13, VSIG10, CNDP1, DMGDH, MAFF, NAT10, ABCA12, HHEX, HAPSTR1, POC5, BOC, RP2, MAD2L1, PEX6, MGST3, WIPF1, TTK, BARD1, TEDC1, NTPCR, KCNK5, ITPK1, KLF10, PXYLP1, PLCH1, IMPA2, MASP2, NCAPH2, CENPL, SLC31A1, EEPD1, TOB1, KCNN3, CENPI, SMDT1, TRPA1, SLC4A10, LIPI, TRIT1, MRPL38, SACK1H, TPST1, EZH2, SHTN1, NLGN1, HEPH, SPC25, AMY1A, SLC18A1, PTGDS, MPHOSPH6, TMEM64, PLS1, PLA2G15, TRIM3, CREB3L2, TSPO2, MELK, FILIP1L, MIF, LBP, ITGBL1, RNF139, UBR1, POLR1A, FABP5, APOOL, MAD2L1BP, UTP20, MPP2, ATF3, ENTREP2, AMT, TTR, AHSG, TYMS, RAP1GAP, SV2B, FAS, TECRL, JUN, MRPS31, LAP3, NDUFA9, DCLK2, TF, SERPINC1, ATP11C, PTPRQ, SLC15A2, WASHC3, ASB5, AR, TMEM70, KIF9, E2F1, EBP, TDP1, ECT2, THRSP, SNX5, CREB3L3, SLC19A1, OAZ1, VASH1, TOP2A, GHR, PAPSS2, TK1, ATAD2B, ESCO2, AARS1, PEX11A, RARRES2, OTOP1, ENTPD1, EPB41L4B, WIPI1, NUP43, C6, NCAPD3, NUDC, LCAT, MCM6, TTPA, TOB2, GDPD1, QRSL1, KAT2B, NUP37, BTG2, HHIP, ELOVL6, RSL1D1, SERPINF1, SPP1, TNFSF10, IL1RAP, MAP1B, PRDX3, MPC1, RFC2, SEMA4G, ADAMTS6, GBE1, ARID1B, NIF3L1, NEK2, CCNB3, RDX, THSD7B, FHL2, MAL2, TRIM35, CKS1B, MMS22L, CENPE, MPP1, AGPAT4, CYP26B1, CTHRC1, COL6A1, HSPE1, PRC1, AACS, BCL2A1, ARFGAP3, SMOX, DEPDC1B, SEC16B, QTRT2, KPNA2, BDH1, TPM4, COX7A2, ANAPC4, GAS2L1, IKZF1, SELENOI, ARID3C, CCDC15, GNG4, CA4, TMC5, WFIKKN1, NCAPH, GIPC2, HMGB2, YIPF4, RBP4, KNTC1, PLXNA4, RFC3, FOXM1, GPT2, MUSK, ARHGAP11A, BORA, PRSS23, SLC5A11, AHCY, TPX2, MCM5, POP1, APTX, CPED1, AK1, FGB, ARHGAP18, DHRS11, STAT3, DPYS, PCNA, SLC16A2, PAPSS1, CPQ, MCAM, POC1A, AIFM1, H3-3B, SGK2, ETNPPL, WDCP, SIRT3, VIPR1, TOP3A, F8, PIK3IP1, GRB14, POLQ, TEX264, POLE, DNAJA4, PDK4, TBC1D30, ARMC2, ACADS, BAMBI, GCSH, SLC49A4, KCNH2, COMMD1, CDC45, DLGAP5, EIF4G3, PRMT2IP, IRF2BP2, TMEM130, KLF9, RGMA, SLC26A6, NES, JAK1, ERCC6L, TERF1, ZBTB41, NDUFAB1, MTG2, HAO2, EFCAB14, FGG, AMDHD1, CTSV, VDAC1, AKAP12, ZNF598, C8B, CAMKK1, PLCB2, BMAL2, TAT, ARHGEF3, CLGN, F5, DTL, OTUD1, CDO1, SMAD1, FGFR3, RNF103, EHBP1, BMP6, ADSS1, OGFOD1, CCN1, TSPAN12, CHTF8, NCAPG2, LMNB2, ASB13, TRIM71, AGXT, DNAJB6, N4BP2L1, LRP12, GINS1, SCN4A, MCCC2, TRPC4AP, SLC38A3, PCDH1, SERPINF2, AFAP1L2, IFNGR1, RALGPS2, MAN1A2, CETP, PRIM2, RBBP4, PURA, VASN, GUCY2C, BBS5, METRN, TJP3, COL20A1, CENPK, HDAC9, REEP6, MIS18BP1, SNRPF, ZFYVE21, TICRR, GLOD5, KALRN, LMNB1, PLK2, FANCE, GPR162, CENPC, ULK2, MMADHC, LNX2, VCPIP1, NOL6, PCYOX1L, TFRC, IFT22, HMGN2, KIF4A, ALDH18A1, MTFR2, NCAPD2, WTIP, FEM1C, ST6GALNAC2, HOGA1, GLDC, DPT, PRRG1, RILP, COL6A2, SLC38A10, MAP1LC3A, SYDE2, DNAJC24, PNPO, MMUT, EGLN3, ERO1B, UHRF1, MCPH1, CLYBL, PBK, C4A, SLC17A5, ATG13, BRCA2, KIAA0930, DUSP1, ASCC3, FEN1, PTTG1, SLC38A2, KMO, CHRNA7, SRSF6, EEF2K, DKK3, CENPH, HOOK1, HARBI1, SLC12A9, NASP, PAQR7, DNAI1, RAD54L, MYLIP, FANCF, SERINC1, HJURP, EML4, WDHD1, PDK1, PRKN, STOX1, MAP3K14, CDK2, MDH2, PABIR2, SPTB, BRCA1, HS1BP3, LIG1, SESN1, TP53INP1, KYNU, PPP1R1B, AK3, TRIP13, RAP1GDS1, PTS, NSD2, SLBP, NDC80, ARHGAP19, LPGAT1, TSC22D3, HSP90AB1, C1QA, CLSPN, CCNB2, KIF2C, SPINK7, CIT, MIB2, DOT1L, NKIRAS1, SDF4, AURKA, SLC7A10, RERE, DYNC2H1, APOH, TNIK, UBE2C, POF1B, CPLANE1, RACGAP1, GINS2, SMC4, C9orf152, SPRTN, IL17RC, C1QTNF5, STAT6, KNL1, FANCL, KCTD17, USP40, RNF13, COMT, KIF1A, CDK1, EGLN1, FER1L6, IKBKE, VWA8, PPARGC1B, POLN, MT-ND2, IDH2, TMEM115, CPT2, RELN, WDFY2, EMILIN2, SLC16A4, NAPRT, ERN2, GOLIM4, IP6K2, RASD1, NAV3, DSCC1, PCOLCE2, PTTG1IP, EDEM1, MSMB, KIF18B, CEP55, TACC3, SNRK, WSB2, INSIG2, GDPD5, DUT, COL18A1, HIPK3, LCMT1, CORO6, FABP2, C1QB, CENPF, STRA6
